Gene lists read by software from the paper's tables and supplementary files (Rummagene). Names were converted to human gene symbols, whatever the organism studied; row order is not kept.

Genes (5): GAPDH CFL1 TAGLN2 ALDOA MYL6B
Column: ijmsv11p0024.nxml--Spot_No
Caption: the six protein spots were subsequently evaluated in fold change between three groups (Table **3**)  Comparison of protein expression fold change and ANOVA p-value between two cell groups. MSC vs AC; cMSC vs MSC and cMSC vs ACFold ChangeCFL1MYL6BGAPDALDOATAGLN2EF1-ALPHA

Paper: PMC3880988
